Source: Rummagene, which extracts columns of genes from supplementary tables. Genes are given as human symbols even where the study used another organism, and not in the table's order.

Genes (11): DPP7 MAPRE3 SLC4A1AP EFNA1 OR4F3 ZBTB47 CAMSAP2 NPVF FAM9B CCDC12 GCKR
Column: jcav10p4142.nxml--Nearest_genes
Caption: As shown in Table **3**  HBV RNA integration breakpoints and gene expression fold changeDLG2MAP1BUNC45BCAMSAP2CCDC12DPP7MIR148AOR4F3PDE3A

Genes (8): DLG2 CCDC12 UNC45B OR4F3 CAMSAP2 DPP7 MAP1B PDE3A
Column: jcav10p4142.nxml--Nearest_gene
Caption: As shown in Table **3**  HBV RNA integration breakpoints and gene expression fold changeDLG2MAP1BUNC45BCAMSAP2CCDC12DPP7MIR148AOR4F3PDE3A

Paper: PMC6692610
